Paper: PMC10754875
Source: Rummagene, which extracts columns of genes from supplementary tables. Genes are given as human symbols even where the study used another organism, and not in the table's order.

Column: main.nxml--Gene_Symbol; main.nxml--Ensembl_ID
Caption: genes related to the survival of PRCC, were shown by Venn diagram (Fig. 2B). **Table 1**  The selected 41 key genesENSG00000003096ENSG00000080031ENSG00000134363ENSG00000125810ENSG00000145386ENSG00000182492ENSG00000203760ENSG00000154133ENSG00000093009ENSG00000083067ENSG00000175445ENSG00000165475ENSG00000172809ENSG00000071539ENSG00000129195ENSG00000171848ENSG00000131747ENSG00000105372ENSG00000165899ENSG00000074181ENSG00000088325ENSG00000089685ENSG00000095739ENSG00000178999ENSG00000011347ENSG00000152284ENSG00000128710ENSG00000187867ENSG00000118946ENSG00000139514ENSG00000131153ENSG00000159147ENSG00000153885ENSG00000101057ENSG00000163584ENSG00000072274ENSG00000273706ENSG00000149257ENSG00000138796ENSG00000143476ENSG00000112984
Genes (41): CCNA2, CENPW, RPL38, PTPRH, ROBO4, NOTCH3, LPL, KLHL13, MYBL2, OTOGL, BGN, SLC7A1, PIMREG, RPS19, CRYL1, KIF20A, TOP2A, DONSON, PALM3, SYT7, BAMBI, HOXD10, AURKB, LHX1, SERPINH1, TRPM3, KCTD15, TPX2, HADH, CD93, DTL, BIRC5, FST, TRIP13, TFRC, CDC45, RPL22L1, TCF7L1, GINS2, RRM2, PCDH17

Column: mmc4.xlsx-Supplementary_Figure_2-Supplementary_Table_S3_The_result_of_the_differential_gene_analysis
Caption: Multimedia component 4
Genes (2364): DYSF, DIPK1B, ENTPD5, DCXR, AGMAT, CNTN6, TES, GPR155, MOGAT2, NPNT, CTXND1, TMEM178A, SLC16A12, SH3YL1, SERPINE2, SIGLEC1, BAX, CLCF1, GRM1, CLCN5, TMEM213, NGF, NUDT10, RALBP1, EPB41L4B, RALYL, DUSP10, RASGRF2, FAM241A, ERVMER34-1, TMEM52B, CLDN8, IGSF6, SACK1F, FAM234B, KCNC4, NEU1, KCNQ1, FGD3, GAL3ST3, MATCAP1, PLA2G2D, ACTA2, COL27A1, ORAI3, FABP4, ITGB8, ERFE, RAB7B, HS6ST1, SOX8, ESRRG, EGR3, TIE1, CCL28, REC8, PROM2, TUNAR, KCNK10, AMIGO2, SFRP1, CHODL, SLC17A2, HCAR1, MAB21L4, EMP2, ALAD, EPHB3, BBC3, MCCD1, SLC6A19, SLC16A2, KIF26A, GALM, FXYD5, PTPRB, HLA-G, PRKCH, CENPW, SCAMP5, C1orf210, ZFP36, AFM, HIF3A, CDH6, WNT5A, HBB, TMEM61, GGH, TFRC, HSPB1, SQLE, NOS1, SLC16A5, FMO5, ADTRP, TGFBI, HLA-A, THSD7B, RCAN2, FTCD, MTTP, ABHD11, CSGALNACT1, HSPA6, IQGAP3, DTX1, APCDD1, XPNPEP2, PDLIM4, CLDN1, MYO1F, SLCO2A1, ST3GAL4, ZYX, RPRM, TFAP2B, SERPINE1, CLMN, DES, PBK, RBPMS2, SH3BGRL2, COX7A1, MRGPRF, SOX13, THBS1, RAMP3, COX4I2, BNC1, IRF5, PDE2A, SLC22A23, USP46, EZH2, KRTAP5-8, CRB2, PFKFB3, LYNX1, ITGAD, JDP2, CDH13, HCST, LEMD1, MEI4, NOX4, PCDH12, MPP7, ADSS1, RIN1, MS4A4A, KCNS1, PXDN, HS6ST3, LHX1, FGF9, UAP1, PID1, CTSV, SLC6A18, TMTC1, GPBAR1, GABRP, SLC22A2, S1PR1, CD300A, IL12RB2, DNM3, SYDE2, PF4V1, MINDY1, PRICKLE1, RGS14, DCPS, IL32, G0S2, TP53INP1, TUBB4A, COL12A1, SLC60A1, LMO3, ALDH4A1, CACHD1, ETS1, PLPPR1, WNK1, SFXN5, HSF4, C14orf132, MS4A6A, ANXA2, NAGS, USP2, WEE1, SLC22A8, GJA4, WNK4, LIPH, TOM1L2, SVEP1, NRIP2, KLHL3, LAMA2, MCC, WAS, PCK2, FOXC2, MELK, NCF4, WLS, DDIT4L, MARCKS, CCL8, HMOX1, EMP1, ELF3, PYCR1, CDH2, PPP1R36, STAC3, SPHK2, GAS1, SPON1, KCNA5, RHBDF1, EHD3, BKGD, LDLR, ARHGEF26, RAMP1, REN, DENND2A, ADRA2C, TTLL3, EDDM3A, S100A10, AKR1B10, XK, TGFBR2, FHL1, CNTN1, CLIC5, CCM2L, PARM1, NAP1L2, ASB9, KLHL5, VWA2, TMIGD3, TREM2, ERICH4, NEBL, SCD, ANXA1, COL23A1, TSPAN8, CLEC1A, ARHGAP27, GJA3, CRYAB, SAMD11, TMPRSS4, FBLN2, LYG1, DDX3Y, GJB1, FNDC4, TSPYL5, PCDH7, PM20D1, COL6A3, TMEM98, CORO6, MRC2, DMRT2, FRZB, IRX1, DBT, PPM1L, MUC13, MVP, GASK1B, CDH5, SOCS2, RARRES1, GABRA2, CDHR1, SH3GL2, FDX1, TMSB4Y, SLC22A6, TMEM174, KLK1, EFEMP1, PCDH9, TRPV6, PPM1K, ARHGAP23, SCARB1, DAAM2, ADGRF3, MYH14, BCL2L10, EEIG1, CXCL16, IGFBP2, PHLDA3, HACE1, PLCXD3, ARHGEF15, IGFN1, SH3BP4, TOX3, ABTB3, EPN3, CCSER1, SACK1B, CLMP, GPR15LG, OIT3, MUC6, EMP3, NAP1L5, SLC23A3, HOXD4, PIP5K1B, SYT1, CHGB, SREBF2, FXYD4, CD9, ZNF331, SUSD3, CPA3, NARF, ADAMDEC1, UNC5B, SEPTIN6, NUAK2, ARC, KCNJ4, ANGPTL3, ARHGEF17, EGFL6, RDH10, HLA-F, SH3TC1, SLC22A12, CYBC1, FREM1, TIMP4, LIFR, MSR1, RGS16, HLA-B, TMEM86A, SH3PXD2B, LILRA2, AQP3, FCER1G, FGL2, AQP5, SORCS2, AFAP1L2, JAM3, TRIB3, LNX1, CRYBG3, RNASET2, TEK, LGALS1, CREB3L3, ADGRF5, DLL1, ASAP2, ST6GAL1, KDR, SHISA6, SYK, LGALS9, BTBD16, HACD3, ACSM1, THRB, APOC1, PROX1, GADD45B, NKD1, NANOS1, CAMK1G, PRRG2, APOL3, TFCP2L1, CCL18, TBC1D3L, KNG1, OPHN1, GPT, CALB1, CDH1, WDFY2, MICAL1, PTTG1, FNDC5, DEFB1, STON1, SLC47A2, CD82, CXCL8, NCKAP1L, OGN, APOL1, GPM6A, DDC, CEL, ANKS4B, GAS6, CD24, SPATA18, TP53I13, TBC1D14, SPMIP6, STARD10, SLC6A17, ACSL1, EHF, LY86, SEPTIN4, SPRY1, CXCL6, ARHGAP22, FBXO41, CLDN10, ITM2A, ESRP1, TNS3, IDI1, BCO2, VSTM2L, SLC7A13, PLEKHA4, PCCA, SPMIP1, PCDH1, CDH3, ABR, CYP1B1, PRX, TPM2, GGT6, LONRF2, PKD2L1, CSRNP1, FAS, CA2, IQGAP2, NR3C2, ARG2, APBA2, PLAT, PABPC1L, RASL10B, PBX1, GIPC3, RRM2, KCNJ1, HSPA12B, PLAAT2, ENG, CSPG4, TMOD1, DBNDD1, CHTF18, SIGLEC9, LDB2, AQP2, SLC12A2, ST3GAL6, CTH, PLVAP, LBHD2, HTATIP2, HS3ST1, SLC12A1, EPCAM, HEPH, CLDN19, RPS4Y1, VCAN, PSMB8, FAM110D, PEPD, RCAN1, FAM43B, DAO, CD93, PDE10A, KCTD15, CA4, RNF152, PLCH2, ATP6V1B1, SSBP3, FERMT2, APOBEC3C, SCNN1G, LGI2, DDX11, TMEM252, MAL, NBL1, EPAS1, ABCA4, HOXB8, ATP8B1, VWA5B1, DACH1, GPAT3, MICALL2, EYA4, GPR27, PTGS2, GNA14, RNF144A, PRSS22, IL17RE, TMEM54, MUC15, HMGCS2, SMIM24, ZDHHC2, PCK1, DNAJC11, MRO, MME, NOL3, DDN, HCK, MXRA5, ACKR5, SLC5A10, SERPINC1, SNX18, KLHL13, TCIM, DUSP15, PRPS2, CLEC18B, TRIM9, SCTR, ADRB1, NFKBIZ, HEYL, GK, PPP1R3G, CNGA1, GPR183, WT1, LYPD6B, TMEM204, SLC16A11, ATP1A1, TACC1, MMRN1, FYB2, HK2, MOB1B, TEDC2, NUGGC, DNER, LRRC19, COL14A1, TFF3, PELI2, L2HGDH, TPRG1L, CAPS, EMILIN1, CSF3R, FBLN5, ITGA11, GCGR, NTN4, MYLK, NR4A2, PGGHG, AMPH, GOLGA8B, RBP2, COL4A4, SOWAHA, SMLR1, GAD1, SLC7A7, SFRP2, CMTM4, COL9A2, EMCN, RPL22L1, C3, KCNS3, TAL2, EEF1A2, MECOM, PRKAG2, NDNF, HS3ST3B1, CITED4, CTSS, CD83, ASIP, SGMS1, ETV7, PALM, PLA2R1, TAMALIN, CDC45, PRKG1, CAMK2N1, RIPOR3, CENPM, SPINK1, HGFAC, HSPA2, C3AR1, RASIP1, SLC14A2, C5, SIAH3, FBN3, ASS1, CTXN3, ELN, TMEM125, HECW1, H2AC25, PTGER3, AGXT, GIMAP8, ANKRD65, TOX, WFDC2, TDRD9, MKI67, SLC27A2, CYP39A1, CERKL, SEMA3G, C1QC, STOX1, ISM2, MNX1, PLS3, ASPG, CHST13, PRAME, TENT5B, ARHGAP28, ASPDH, SCN7A, IL4I1, FBLN7, CYP4F2, ERBB4, PDE3A, AIF1L, SERPINH1, RDH12, ADAMTS16, IRX5, DOK3, CNKSR1, IL4R, TK1, OLFM4, APBB2, STRIT1, COL8A2, OAS1, PNMA2, CEBPA, TLN2, OVCH2, TNNI3, NNMT, ADAMTS14, HRG, PI3, CPNE6, APLP1, FOSB, POGLUT2, AQP6, EPHX2, MGAM, L1CAM, CCN1, VKORC1, SYNDIG1, CYP7B1, NR0B2, CCDC8, SMOC2, DPYSL3, NFAM1, GALNT5, TMSB10, TBX2, SLC28A2, BBOX1, SPAG5, DUSP9, PALM2AKAP2, SULT4A1, REEP4, CUBN, MAP7D3, AGXT2, DACT3, SLC5A12, CD70, TSPAN5, SELENON, CD86, CLEC14A, CKMT2, CADM1, MYBL2, ADGRG1, ENPEP, ARSL, FOS, PKDCC, TP53I11, SYCE3, AK4, HIBCH, RFLNB, SSC4D, PACRG, PLG, BAHCC1, DNMBP, NPY1R, LCN2, CAV2, CA12, CCND2, CPVL, CYSLTR2, CTIF, PTH1R, PAH, SPON2, DUSP2, NOCT, ZMYND10, ZNF385A, SLC2A5, SPP1, CNNM2, DPEP1, IYD, BCL2L2, NUDT1, SLC5A2, BCL2A1, TMEM140, HAGHL, ATP6V0A4, PALM3, PPARA, VTCN1, NBEAL1, TNFAIP6, SLC8A1, BSPRY, PTGER1, SNAI1, SPNS2, BCAN, GHR, HOXB6, HOXD3, NEDD9, NIPAL1, ZNF770, FGF7, C1orf115, AP1M2, ADAMTSL3, CRABP2, SELP, KBTBD12, ITPR1, SSH2, ITGA1, LAD1, TRNP1, PLAU, IFFO1, NTRK2, EGR1, CSRP2, ZFY, CASR, SPTBN2, HMGB3, PCDH17, DUSP1, B4GALNT2, MASP1, DOCK11, SIGIRR, RNF150, ACRBP, UCHL1, CLUL1, CLU, SLC7A1, SPRY4, GPRASP2, DMGDH, LTBP2, CDH17, BCL6B, SHE, LIMK1, OVOL1, RPS2, LHFPL2, FCGR3A, KHK, CDC20, FAM124A, DHRS9, FAM89B, NAV2, DIO2, CPAMD8, FMN2, ADAMTSL1, CFD, PAQR7, AVPR1A, SLC16A3, ECHDC3, ALOX15B, VGLL3, PIK3R5, PINLYP, EVI2B, RAB25, NR2F1, ARHGEF3, ITGA9, CCBE1, INMT, C3orf85, PLEKHD1, NR4A1, C16orf89, MMP7, ALDH7A1, RTP4, CDKL1, ASPN, SLC12A3, FMNL1, SDS, TRPV4, TTC39A, LRRC36, TCF21, MEIS3, PDZD2, PTGER4, THSD4, PLD4, TPSB2, SYNPO, HIPK2, NEU4, UMOD, SHBG, TTR, PCYOX1, SYT7, ITGAX, DCHS1, FBP1, FAM222A, UHRF1, SERPINA4, RIMBP2, TRIM50, ADH6, GCNT4, TPX2, MMP14, TMEM270, VAT1, TRABD2A, PLCL1, CDO1, GMNC, ISOC1, CDC14A, SLC38A11, CACNB3, ZBTB21, UGT8, IL1R2, FZD7, CD200, CPXM1, ALDH9A1, ACP3, TOP2A, ELFN1, A2M, PRXL2A, DOCK9, GIMAP7, EHHADH, CORO1C, PLEKHH2, RNF212, ECHS1, SOST, KLK7, NPAS2, ABCG2, CA10, DLGAP1, ZNF366, TBC1D9, SCGB1D2, PIPOX, F3, SRRM3, ACOT12, SELENOP, PNPLA3, KCNH2, MFAP4, LEF1, SNX10, SPHK1, YBX3, ADGRL4, PEBP4, SPAG4, SLC9A4, CHRDL1, RASGEF1C, ITGB2, NR4A3, PLPP1, CPED1, NLGN1, TIMP1, THRSP, FLT1, SCG5, EFS, RASD1, ANKRD13B, NEGR1, ALX1, SEMA4A, HEG1, SLC52A3, BMAL2, CA9, TPD52, UTY, WDR90, CDH4, MYZAP, UGT3A2, GATA3, ADI1, GMIP, BRPF3, FRMD1, SLC26A7, LMOD1, TTC38, SELE, ZNF692, UBE2QL1, SLC9A2, SLC30A2, HSPB9, EGF, ACOT11, STK40, INPP5J, MYO3B, CORO1A, RPS19, PRSS23, ACSF2, PEG3, MYOZ1, RIMKLA, ABCC3, OMD, ACOT1, TAGLN, SVOPL, MARCO, TRABD2B, HNMT, NRBP2, TFPI2, UTRN, COLGALT1, SLC4A4, OAT, SYP, CNTFR, CDKN2A, SLC20A2, UGT1A9, MPPED2, NRGN, NECTIN4, CCDC88C, PRSS35, VDR, CLDN4, CFAP95, RAB42, ERG, CEACAM1, ITGA3, SLC34A2, TYROBP, CLDN5, PLXNA4, GALNT17, GBP2, SLC38A3, SACS, AMACR, DCBLD2, MFGE8, CHI3L1, PLCH1, CR1, JCAD, TRPM6, MAGI1, TIPE2, ATP6V1C2, HSD11B2, PLCG2, TRAM1L1, ZNF521, PIK3AP1, PTPRH, ARHGAP18, MSRB3, RCN1, S100A11, DPP6, COL4A3, PLPP2, VMP1, PLEK, FOXA3, TMEM164, FMO2, SERPINI1, CCR5, IDH2, BEX5, GATM, WNT8B, CRTAC1, MYOM1, TYMP, ACOT4, DPEP2, MANEA, RBP7, ACVRL1, THBS3, PDP2, IGDCC4, PRKCE, CCDC78, ZNF385D, INSYN1, KCNK13, CIPC, ST8SIA6, IRX2, BHMT2, HHLA2, RAPGEF3, FCGR1A, AKR1C1, CATSPER1, ITGAV, CYP4X1, KDM5D, MRPS6, KRT8, LAIR1, RGCC, CYP26B1, ADCY4, VSIG2, DNASE1L3, C1QA, TNS1, MGP, TYMS, NTF3, PGAP1, CHEK2, TMEM38B, RNASE2, ERRFI1, DIRAS1, VSTM4, BDKRB2, JAM2, BHLHE41, LIX1, PFN1, ENO2, BDKRB1, SLC13A3, RERGL, GLYATL1, PAK6, DEPTOR, ALDH3B2, MRC1, CREB5, SATB2, ASB15, G6PD, EBF1, CD37, SLC36A2, SLC25A4, QRFPR, EBI3, SLC37A2, CTXN1, EMILIN2, SOX18, DOK1, CLCNKA, APOH, TMEM178B, IGSF11, SARDH, GSTA1, VEGFA, PON3, DEF6, ENPP7, SYT9, HOXB9, DTL, CGNL1, BTK, ARMH4, PRR15, TFAP2A, PECAM1, CGREF1, TEF, CYP4A11, BTNL9, RGS1, ITM2C, GPIHBP1, KAT2B, CFAP96, CCN4, SLC14A1, BHMT, TMEM37, VSTM2A, ASPNAT, C1QTNF6, CDC6, DOC2B, ABCA12, PLCD3, MGAT4B, PXK, GIPC2, CMBL, APOLD1, TAPBP, IP6K3, FAM167A, TREH, PPP1R14A, PCOLCE2, SYT12, PDK4, DUSP26, MMRN2, SCNN1B, RNF213, MESP2, ENTPD2, LDLRAP1, FABP5, GALNT3, ARPC1A, GPRC5B, PSMB9, TTC36, TNMD, ADRA2A, IL33R, PDE7B, SLPI, TRIB2, C6, PLEKHN1, BMP6, SLC26A1, KAT2A, MOCS1, WWC2, MT1G, ITPKB, UST, GIMAP1, ITGA8, PPP2R2B, LEAP2, EMID1, PTGFR, SGIP1, SPC24, TIMD4, MEAK7, STAC2, DGKA, GPX1, CLDN3, CYBRD1, IFI27, CAPN12, BIRC7, MYH11, PAMR1, IGFBP6, ZNF44, PDGFB, ANGPT1, PRSS8, NR1I3, ESAM, SGCA, HOXA3, AZGP1, ACOX2, KIT, GALNT18, FXYD6, SMIM22, CES3, IRF2BPL, PHACTR1, OVGP1, PRAM1, RHEX, SLC26A4, PLPP3, DHDH, ERP27, ASPA, LMO2, PSORS1C2, ADCY1, APOBR, FLT4, LIPC, STC1, ZNF710, SLC16A10, DZIP1, DYNLT3, NOTCH4, SHISA3, PAQR4, KCNC3, ASPHD2, SLC7A9, BMP7, FAM184A, GABARAPL1, UBE2C, PAQR5, CASP1, TSPAN7, PIK3C2A, MPC1, PRELP, SELENBP1, NHERF2, ACSS1, TRIM2, CPXM2, OTOGL, SORD, ALDOB, MYL9, HSD11B1, PLOD3, HS3ST2, EFNA5, GLTP, FAM151A, SIM2, CD180, MTUS1, CDKN1A, TCEAL2, SSTR2, SCUBE3, ARL6IP5, KIF13B, PTPN4, PARVG, NICOL1, CPEB4, TENM2, RHOJ, ADGRF1, MAPK15, PXDNL, C5AR2, SLC39A4, CRIM1, ANLN, LRRC10B, CASQ2, FMO1, SOWAHC, TGFB1I1, RGS7BP, HSD3B7, MT1F, GPC5, LTB4R, C7, RASSF8, A1CF, FST, PRDM16, SLC45A4, IKBKE, LBX2, CMTM7, ESPN, FAM111B, KCNJ10, FCN3, DLL4, HRC, DNAJC6, RSPO3, ALDH1L1, TMEM72, DIRAS3, TMEM158, AKR1C2, FERMT3, SH3BP5, CCL5, PINK1, KCNT2, CYP2B6, LTBP4, ENTREP2, CCDC74A, SMIM38, PPP1R35, ACY3, SLIT3, C1orf226, MYORG, KLF9, SSTR1, PAQR6, NHSL1, EDA2R, ROBO4, PLAAT3, MGAT5, ZYG11A, SLC4A1, PDGFA, TMEM43, LAT2, LYRM7, SPTB, NCOA7, FRG2C, SRCIN1, HLA-DQB2, HAVCR2, EIF1AY, GADD45G, NRK, PBLD, PLN, CENPU, PDE1A, IVNS1ABP, ARAP3, RPL38, PPP1R12B, MISP3, KRT18, ARSF, SFN, RPS15A, ISLR, COL4A5, SCUBE1, TNNI1, CCL23, CLDN11, SNAI2, TNFAIP2, CA8, MTNR1A, CCNA2, PC, TBC1D24, ASPHD1, CCL19, CKM, LRRC46, HOXD10, STAP1, TUBA1A, HRK, CTSZ, SOWAHB, FOLH1, SLC25A37, ADH1C, LILRB4, RHOV, LTF, CAND2, PLCB2, CAT, NES, PPP1R14C, C1orf116, RAC2, CRIPTO, CDK5RAP3, MYOM2, BMPR1B, HAVCR1, LSP1, APLN, KL, HAMP, SAMD5, AKAP19, UBE2T, SCEL, DPYS, GJA5, PHYHD1, WFDC5, OLFML2A, CPNE7, AURKB, APOD, PPP1R16B, NOVA2, MTARC2, CCNL2, SGSM1, NAT8, PVALB, NABP1, LRRN4, METTL27, SYNE1, GRHL2, PDGFRB, TNFRSF10B, DYRK2, FLRT1, ETFDH, PRODH2, SYNPO2, GIMAP6, SEMA6D, CHIT1, CD63, SNAP25, ARNT2, PCSK4, UPP2, LRRC61, POLG2, MT1X, MESP1, JPH4, COMP, ARHGAP24, RASSF9, GRB14, AKR7A3, LIAT1, ADRA1B, MYLK3, CHAC1, CPQ, DAGLB, NDRG1, GPT2, CHST2, CXCL5, SPATS2L, NME1, ELFN2, MLKL, ABTB2, ESRRB, CYS1, ALPL, MUC1, SIGLEC8, BAMBI, CCNO, CDT1, PTGFRN, QDPR, ATP8B3, RNF212B, NCF2, LPL, RNF217, FGFR3, TRPM3, FAM162B, HCFC1R1, APCDD1L, VIL1, NRN1, GP2, MT1H, LMO1, SLC11A1, AMBP, PEBP1, TMEM132A, SULF2, CYP17A1, PRR7, OLFML3, GRAMD1B, GAPT, PLA2G4F, SACK1G, RNASE1, OPCML, SLFN13, WDR72, SH2D5, ANKRD29, LILRB1, GLTPD2, IDUA, TPSAB1, ANXA9, FAM43A, HOXC11, HSPB7, PIGH, SGPP1, FOLR1, RAMP2, ETNK2, PIK3C2G, ANXA13, FAHD2B, TMPRSS2, ECRG4, FAM89A, GRAMD1C, FAM169A, LST1, SBSPON, ADAMTS5, DLC1, ADORA3, BCHE, MAP6, RAP2B, PROZ, SLC4A9, TNXB, RXRA, ARHGEF37, NID2, CALCRL, AMFR, TBXA2R, ANGPTL1, C4B, AHNAK2, SOX17, ATP1A2, SLC22A13, AOC1, LUC7L, ACHE, SLC5A11, LRP3, CASZ1, CDH11, FAM81A, SLC23A1, SOX9, EAF2, CHP2, HK3, CD300LG, EDNRA, NPR3, JUNB, PTPN13, MAN1C1, NUPR2, COLEC11, ALDH6A1, C2orf72, PPP1R14B, MT2A, GPRC5A, E2F1, KCP, ABAT, C11orf96, CLNK, FBXO21, PSAT1, CCL11, HPGD, TMEM200A, PADI2, HOXD11, NPY5R, ABCA3, KREMEN1, ACSL4, TBX3, TMEM88, SYTL5, RDH5, FABP1, SLC15A2, EXOC3L2, SLC7A8, RIMS2, TIPE1, CCDC178, COBLL1, CALHM5, MFSD6L, CDA, CPN2, FDXR, SELPLG, EGFLAM, LPAR5, FRAS1, WNT9B, ENKD1, RANBP3L, COXFA4L3, IQSEC3, FCGR2B, MGAT3, BST2, TPPP2, ISG20, LTBP1, ANO9, JAK3, TMEM74B, KRT80, DRC7, GCH1, VAT1L, S1PR3, KCNIP1, TMC4, PLA2G7, TRPV5, CORO2B, FAM3B, ACAT1, LMX1B, LTBR, DIO1, SPAAR, CH25H, CDKN1C, TCF7L1, VGLL1, S100A2, DCN, SLC13A2, CD248, ZNF503, GATA2, DDAH1, SLC43A2, SLC34A1, LYPD6, SORL1, LIMS2, ATP6V1A, MYCN, SMIM10L2B, IER3, TWF2, MCUB, DEGS2, STMN3, ARL15, CIMAP1B, FSTL4, BCO1, HPCA, GNG7, SMIM5, PRKAR2B, TKT, NCCRP1, CCDC69, BIRC5, ALB, MILR1, ADH1B, ITGA2, RASL11B, TNS2, CARD11, ITPR2, ATP12A, TYRP1, CAB39L, SHANK3, ANKRD46, ARL4D, THY1, CAVIN3, GPR4, HYAL1, PPP1R1A, APOC3, ELF5, EMX1, COL26A1, SPARCL1, C1orf162, DDB2, PTPRO, IGFBP5, IRX3, GSDMB, GPRASP1, MCOLN3, NDRG2, IRAG1, KLHL14, PTN, KIAA1191, BSND, PI16, CYYR1, OLIG1, KCNJ3, CYP4F3, USHBP1, B4GALT5, MAGI3, WNK3, PRODH, GBP4, ZNF704, CD34, TMEM45B, SYTL4, SLC10A2, NOS3, PKLR, MMP11, TMEM150C, AKIRIN1, TPK1, GPD1, GDF3, RBP5, OLFML1, IFITM1, BGN, APLNR, TYRO3, CHI3L2, ZFYVE9, SUSD2, SLC25A25, CACNA2D2, KLF2, AOC3, TNNI2, SCX, CD84, LYZ, HTRA4, MEIS2, KCNV1, OCIAD2, THEMIS2, ATP4B, LAMA3, HSPA12A, EFCC1, CR2, LARGE2, CCNB2, EXPH5, GLOD5, AHR, PIGR, CACNA1H, ERMP1, ESRP2, ADCY5, CCDC3, POU5F1, SLC52A1, MMP9, WNT10A, RHOBTB3, NOS1AP, OXGR1, PSORS1C1, FOXO1, HRH1, ADGRV1, SCGN, CSF2RA, DTNA, LRRC75B, CYB5A, HGF, GAL3ST4, BMP5, LRRC28, SAA1, LILRB3, RTL5, NFASC, GPC3, ENPP2, CD276, RHCG, PNPLA1, SEM1, VEPH1, GSTM3, CYP8B1, MXD3, TAL1, MAP3K15, F2RL3, DDR2, PRKN, ANK1, FGD5, TKFC, ECI2, MIOX, GALNT15, PLD2, WSCD2, PHETA1, VIM, FBLN1, ITIH5, TPST2, PODXL, RPS6KA6, ITGAM, APBB1IP, TNFRSF12A, MAPK4, ADAMTSL2, SUCNR1, UPB1, HPD, F13A1, KRT86, MYOZ2, HBEGF, ACADM, LGR4, CWH43, SIGLEC10, LRRC20, SASH3, TSPAN2, NXPH2, DONSON, SEMA3D, BATF, SIRPA, PLA2G12B, FER1L6, CCNI2, REEP6, ZNF488, PRIMA1, SUSD5, RAB6B, NHLRC4, PLTP, IDNK, ZNF385B, C1QB, P3H4, LYVE1, SLC4A11, MOXD1, MUC3A, TGFBR3, PCP4, PPP1R1B, TIMP3, FMO3, TMPRSS3, SHOC1, RHBDF2, ATF3, GDF7, RAPGEF4, TESC, LRRC4, PNP, PLK2, SLC22A7, MAPK8IP3, C1QTNF3, HES6, KIAA0040, CLCNKB, SLC6A20, PYCARD, CLIC6, FAM107A, MSC, DYNC1I1, NELL1, CAPN13, GMPR, DNASE1, NEXMIF, NOTCH3, ANK2, FOXD2, MYBPH, ALDH1B1, B4GALNT3, CYBA, CD300C, ADRA2B, DNAJB13, C1QTNF7, ADGRG5, B3GALT5, MFAP3L, APOL4, ACOT7, FUT8, CSDC2, CCN2, STARD8, SLC29A2, TTPA, GSS, HS6ST2, TENT5C, LCN12, SCPEP1, BRSK1, PLPPR5, KCTD4, MORN5, NTNG1, TMSB15A, SOX7, REG3G, FBXO2, ACACB, CGN, AGR2, SLC25A33, TRPM2, PDGFRA, SLC1A3, CD2, IRF6, ALOX5, TBX15, ASF1B, SELENOM, PLCB1, AQP7, SLC16A7, CMTM3, HILPDA, PDLIM2, HSD17B14, DPT, F12, PIMREG, NEDD4L, ENPP6, NYNRIN, FHL5, MEDAG, SH2D3C, UCN, ARHGAP40, IKBIP, GC, GSTA2, STUM, AGRP, SEZ6L2, LRRC32, MT1M, SIM1, GM2A, PRLR, TBC1D1, TRIL, KLHL15, NUDT4, TMEM163, GDPD3, KCNJ12, LSAMP, ECM2, LAMC3, ALDH1A2, FECH, MELTF, SPI1, LBP, ATP1B1, LACTB2, BPI, GPRIN1, CD151, CRHBP, NPHS1, CCDC57, FAM167B, TCEAL7, CDC50B, TNNC1, FOXI2, PLPP4, SCD5, AVPR2, TMIGD1, PYGM, LNP1, DNM1, PLSCR4, PGM5, CEP55, VTN, ACAA1, KIF20A, MCU, CLGN, NRM, SOCS1, SULT1C4, APOM, ITLN1, WNT11, CRYL1, COL4A6, CYP3A5, MT1E, PTCHD4, RAP1GAP, CBX7, ST6GALNAC3, CALCA, BLNK, CNR1, HPCAL4, HADH, SPAG6, RNF186, CORO7, CNFN, HSPG2, EXOC3L1, IRS1, EFHD1, THOC6, CXCL1, NRARP, MAGEH1, RASL11A, HSPB6, LPCAT2, MYH10, HSPB8, CD300LF, OXCT1, CYP4A22, RGN, RHBG, ATP1B2, RIOX2, SEMA6A, CSTA, GGT5, ABCC2, ENTPD3, FGFR2, BCAM, LRRC2, PKMYT1, CLEC5A, VAV1, LGI4, INSRR, AEN, LHFPL6, WFS1, HAO2, TNS4, BIVM, NECAB2, KLK6, SLC45A1, ZMYND15, CSRP1, ABHD17C, CCDC80, HOXD9, SLC4A8, SCNN1A, CCL21, PCDH18, NCF1, CNN1, SMARCA2, PRSS3, PIK3R6, TRAM2, RGS10, COL3A1, RIPPLY1, ADGRA2, ST3GAL1, PAPPA2, F11, GOLT1A, OSCAR, ZHX1, C1RL, SLC43A1, TRPC6, STRA6, PLA2G4A, GATA5, PSCA, WFDC12, USP9Y, UGT3A1, CYP27B1, ACADSB, HOXD8, FUT1, CDHR5, IL13RA2, ADD3, RGS19, ZNF467, TMEM44, MATN2, SEL1L3, AOX1, PEAR1, C19orf81, PRKAA2, SGK2, SRPX, CHRNA4, SHC2, FABP6, ST6GALNAC5, NTN1, CTSC, DUSP6, B3GNT8, BMP1, CCDC88B, CLDN16, LIMCH1, KANK4, GGACT, TNIK, KMO, SLC9A3, THSD7A, SQOR, SAT2, DOC2A, KCNH6, TMT1B, RELN, GPX8, TUBAL3, EGR2, AGTR1, GABRB3, SFXN2, AJM1, RASSF10, BTG2, SLC25A42, ALDH3B1, ARL4C, FGF1, ABO, FRY, MAT1A, SLC38A4, SERPINA5, PNMT, MUC20, CTNNAL1, MSRA, MYCT1, ACO1, CENPH, ATP6V0D2, IL18, PANK1, LINGO1, AQP1, MMP2, SLC7A2, MT3, PIERCE1, SLC25A34, FRMD3, ADCY2, PTGIS, CLEC3B, SLC26A9, ADAP2, RNF180, TPPP3, PDE1C, AK3, FOLR3, ARID5B, GPX3, PAQR8, ENOX1, SLC16A6, GINS2, TACR1, LRRK2, LRRN2, SUSD4, FAM20A, TNFSF9, CYFIP2, HEPACAM2, PHGDH, CPT1A, TNFAIP8, IFI27L2, SLC2A12, MRAP2, CREB3L1, FAM180A, KCNN3, TM4SF5, PLCL2, NEFL, SETBP1, FMO4, SYCE1L, CDH16, CD52, TUB, SLC30A8, CADPS2, CXCL12, MAN1A1, TACSTD2, SLC5A3, PKNOX2, TRIP13, MTURN, SLC34A3, NEURL1B, GDA, QPRT, MDK, TMEM25, VCAM1, LAPTM5, TBC1D13, MET, PYGL, F2R, ALOX5AP, NDN, CLDN14, LUM, SPOCK2, CDC42EP3, GAS2L3, FZD1, SNED1, RGS5, EGFL7, GPNMB, ATP1B3, UNC5C, UGCG, CXCR4, GRIK5
